Paper: PMC10776287
Gene lists read by software from the paper's tables and supplementary files (Rummagene). Names were converted to human gene symbols, whatever the organism studied; row order is not kept.

Column: cmh-2023-0343.nxml--Gene
Caption: 28 complements remained after cis-pQTL definition screening and were included in the MR analysis (**Table**)  Instruments of complements in MR analysesC1QTNF9C1QCC1QTNF3C1QTNF5C1RC1RLC1SC3C5C6C7C8GC9CD55CFDCFHCFHR1CFHR2CFHR3CFHR4CFHR5CFICR1CR2
Genes (24): C1QC, C1QTNF3, C1QTNF5, C1QTNF9, C1R, C1RL, C1S, C3, C5, C6, C7, C8G, C9, CD55, CFD, CFH, CFHR1, CFHR2, CFHR3, CFHR4, CFHR5, CFI, CR1, CR2
